Paper: PMC9200312
Source: Rummagene, which extracts columns of genes from supplementary tables. Genes are given as human symbols even where the study used another organism, and not in the table's order.

Column: pgen.1010208.s019.xlsx-S7_Table-Unnamed_18
Caption: Lead SNPs and tagged SNPs for GSEM AD previously identified in GWAS of diseases and traits listed in the GWAS catalog.(XLSX)  Click here for additional data file
Genes (30): CNN2, BCAM, AGBL2, PACSIN3, MS4A2, CLPTM1, SPI1, APOC1, NUP160, MS4A3, APOE, MYBPC3, MTCH2, CKM, NDUFS3, FNBP4, CYB561, PICALM, CLU, CBLC, RELB, TOMM40, PSMC3, C1QTNF4, ADAM10, CD2AP, BIN1, NECTIN2, CSTF1, RAPSN

Column: pgen.1010208.s019.xlsx-S7_Table-Unnamed_19
Caption: Lead SNPs and tagged SNPs for GSEM AD previously identified in GWAS of diseases and traits listed in the GWAS catalog.(XLSX)  Click here for additional data file
Genes (32): APOE, SCARA3, DDB2, NECTIN2, ECHDC3, CLPTM1, PICALM, NUP160, FAM180B, ACE, MS4A2, AGBL2, APOC1, FNBP4, APOC4, CLASRP, SLC39A13, RELB, CD33, CASS4, MTCH2, SPI1, BCL3, MS4A6A, CELF1, BCAM, RAPSN, SPDYE3, ABCA7, PTPRJ, BMPR1B, TOMM40

Column: pgen.1010208.s019.xlsx-S7_Table-Unnamed_20
Caption: Lead SNPs and tagged SNPs for GSEM AD previously identified in GWAS of diseases and traits listed in the GWAS catalog.(XLSX)  Click here for additional data file
Genes (55): NDUFS3, ACE, PICALM, ADAM10, FERMT2, CELF1, AGBL2, CR1L, EPHX2, CBLC, SORL1, NUP160, APH1B, RELB, CASS4, PILRA, CHRNA2, MADD, CD33, NECTIN2, MTCH2, ACP2, ABCA7, APOC1, BCAM, CLASRP, RAPSN, ZCWPW1, CD2AP, IGSF23, MS4A6A, SLC24A4, BCL3, ERCC2, CLU, NYAP1, MYBPC3, MS4A3, BIN1, STAG3, CLPTM1, OARD1, SPI1, MARK4, APOE, FNBP4, MS4A4A, CEACAM20, TOMM40, CR1, NR1H3, MS4A6E, SLC39A13, PTK2B, PSMC3
